Paper: PMC5865106
Gene lists read by software from the paper's tables and supplementary files (Rummagene). Names were converted to human gene symbols, whatever the organism studied; row order is not kept.

Column: 41598_2018_Article_23499.nxml--Description
Caption: Human primers were selected for each target gene with Primer 3 software (Table **1**)  List of gene related to mTOR pathway analized by RT PCRMLST8MAPKAP1EIF4EBP1EIF4EBP2CDC42AKT1S1AKT1
Genes (77): AKT2, AKT3, CAB39, CAB39L, CHUK, DDIT4, DDIT4L, DEPTOR, EIF4B, EIF4E, FKBP1A, FKBP8, GSK3B, HIF1A, HRAS, HSPA4, IGF1, IGFBP3, IKBKB, ILK, INS, INSR, IRS1, MAPK1, MAPK3, MTOR, MYO1C, PDPK1, PIK3C3, PIK3CA, PIK3CB, PIK3CD, PIK3CG, PLD1, PLD2, PPP2CA, PPP2R2B, PRKAA1, PRKAA2, PRKAB1, PRKAB2, PRKAG1, PRKAG2, PRKAG3, PRKCA, PRKCB, PRKCE, PRKCG, PTEN, PTPA, RHEB, RHOA, RICTOR, RPS6, RPS6KA1, RPS6KA2, RPS6KA5, RPS6KB1, RPS6KB2, RPTOR, RRAGA, RRAGB, RRAGC, RRAGD, SGK1, STK11, STRADB, TELO2, TP53, TSC1, TSC2, ULK1, ULK2, VEGFA, VEGFB, VEGFC, YWHAQ

Column: 41598_2018_Article_23499.nxml--Gene
Caption: Human primers were selected for each target gene with Primer 3 software (Table **1**)  List of gene related to mTOR pathway analized by RT PCRMLST8MAPKAP1EIF4EBP1EIF4EBP2CDC42AKT1S1AKT1
Genes (7): AKT1, AKT1S1, CDC42, EIF4EBP1, EIF4EBP2, MAPKAP1, MLST8
